Source: Rummagene, which extracts columns of genes from supplementary tables. Genes are given as human symbols even where the study used another organism, and not in the table's order.

Genes (20): CCL17, CCL2, CCL3, CCL4, CCL7, CNTF, CTF1, CXCL1, CXCL10, CXCL12, CXCL16, IL18, IL1A, IL1B, IL6, MIF, SCG2, SPP1, SPRED2, TNF
Column: 1742-2094-8-84-S1.XLS-Sheet1-Gene_symbol_PCR_product_size_and_primer_sequences_used_in_multiplex_RT-PCR_assays
Caption: Inc., Brea, CA genetic analysis system was used to measure the expression levels of 2**1**  Additional file 1Gene symbol, PCR product size, and primer sequences used in multiplex RT-PCR assays  Click here for file

Genes (21): CCL17, CCL2, CCL3, CCL4, CCL7, CNTF, CTF1, CXCL1, CXCL10, CXCL12, CXCL16, GAPDH, IL18, IL1A, IL1B, IL6, MIF, SCG2, SPP1, SPRED2, TNF
Column: 1742-2094-8-84-S2.XLS-Sheet1-Unnamed_1
Caption: linear detection limit of the GeXP system detector (130,000 RFU in raw data or 1**2**)  Additional file 2Concentrations of reverse primers within the RT-PCR multiplex  Click here for file

Paper: PMC3180277
